Source: Rummagene, which extracts columns of genes from supplementary tables. Genes are given as human symbols even where the study used another organism, and not in the table's order.

Genes (1215): DYTN, OR11G2, EPHA6, RAB2B, IL36RN, CLDN18, RRM2B, OTOF, ZDHHC22, UROC1, MYLK3, CACNG8, TRIM22, RERG, HK3, RNF182, EPHA7, KLHL34, SDK2, PDE6H, PLD4, OR52H1, CGN, SMC4, PLD5, SLC25A48, PTPN5, LTB4R, ZNF37A, PRAMEF20, RASA4B, PAGE2B, G6PC1, ABCG4, PTPN3, PROK2, IFIT2, UBE2U, MROH9, SMAD7, FBXO39, LNX1, RACK1, NTSR1, ALOX15B, UNC5A, CMTM5, CYSLTR2, NMUR2, GCSAM, H2AC16, PCDH10, GRIA3, IQGAP3, RAB17, NT5C2, CHRM2, IRF4, DEFA4, COL4A5, CACNG6, KLF17, CLEC18A, ZMYM4, TFAP2D, PRMT8, ALS2CL, POLE4, GALNTL6, TAF12, TRPM5, CDCA2, H2BC3, CCBE1, ANXA8, ABCA13, KCNU1, EPS8, ERICH5, CAPN5, KCTD14, ACOXL, RNASEL, TRABD2B, SLC35B3, COL21A1, CCL4L2, NCF2, BPI, B4GALT7, OR2A25, HS3ST3A1, MROH2A, ASS1, TMEM51, HERC6, ASIC5, MPPED1, CDH11, CHST13, PLSCR1, RTP4, TREM1, WRAP53, PTPRH, FCER2, FOSL1, THY1, H4C8, IGFN1, ACSL5, PPP3R1, MYH9, AK4, GPR141, SCNN1G, TACSTD2, TMEM98, ABCC8, NWD2, STK35, AMIGO1, PDLIM2, GLP2R, H2AC11, MMP19, SLC28A1, SIK1, ANXA6, CNGA4, TOP2B, IFIT3, HECW2, PLEKHA1, COXFA4, TEKT1, CKAP2L, NT5E, CCT3, GYG1, PLA2G2F, SEPTIN14, B2M, TNFRSF11B, IFITM5, ANKRD45, ANKRD34C, BCO1, CEP290, PSD2, SLC6A5, FAM9B, OR2F1, OLAH, DIAPH1, SEC16B, GABRR3, OLFM2, MRPS14, AGPAT5, EEIG1, OR2M3, BMPER, RGS22, EMC9, HTRA3, BMAL2, ESRRG, ADGRG7, HASPIN, MCM10, PRSS33, IL19, CNOT4, CEACAM6, KIAA0753, STAT1, AMHR2, CACNG3, SMG1, FLT3, ROS1, KIF18B, DCDC2C, NNMT, SPINK2, CAPN8, H3C12, MXRA5, SLC14A2, PTK2B, FREM2, CLEC4G, CPLX1, STRADB, FLG, TSKU, C4BPA, HOXC10, OR52B4, ALOX5AP, SAG, SERTAD4, TIGD3, FGF13, CYP1A2, CCRL2, DEFA3, COL23A1, SPDYC, HTR3B, IL1R2, APOB, ROPN1L, OR2V2, GKN1, CCDC33, CHSY3, OR52K2, PHGDH, IYD, H2BC14, SMPD3, LMNTD1, BRD1, ADAMTS15, NEDD4, IDO1, SOS1, SPSB4, SLC45A2, LY6G6C, SOX9, HBG2, TBKBP1, GCK, ZNF703, OR2W3, OR4M1, TP53BP1, CNTN3, SIGLECL1, QSOX1, TNS1, GARIN2, CLEC4D, SLCO2A1, CACNA1E, PLA2G2C, PCARE, LRTM1, COL9A3, CADM2, OR9Q1, CDH12, PSMA4, MSX1, ZBBX, OTC, RNASE2, CD8B, STX3, RAB23, ANKRD30A, BCL10, TRIM44, GDA, KCNS2, SLC4A1, RORB, COL19A1, CCNK, PTPN12, COBL, BCL2L14, LHX6, ASPHD2, CCR6, LRFN5, RBPMS, PRKAG3, SMTNL1, YBX3, SND1, ACCSL, S100A12, C10orf90, FGD1, AADAC, LYPD5, SERPINA11, ANO1, SDC2, DMRTA1, UNC80, ELFN2, SWT1, HMGB2, DNASE2B, TACC2, GATA1, SMARCD3, FBXL12, CENPA, VRK1, CFAP61, NEURL4, LIPM, BSND, GALNT14, RHOT1, PIF1, H2AC13, PNMA5, PCNA, SUN1, TTC9, H2BC21, LIMD1, FAXDC2, DOK4, SH2D5, CD101, KAZN, ARK2N, CHRDL2, COX6B1, ZSCAN5C, LIPC, BMP7, CD177, SCGB2A2, XDH, CDH7, FGF8, DNAAF11, PNLIPRP1, KCNA1, CC2D2A, SLC36A3, TNFRSF17, STK32A, PASD1, CCDC63, NRG1, SEMA3A, YOD1, H2AC14, APOBEC3H, LRRN3, ZBTB11, JADE2, TSPAN5, EXO1, SLC6A9, WSCD1, OR2B2, MARCO, IFI6, DVL2, NEURL3, TULP1, KRT6A, FCRL4, HLA-DOA, ASPRV1, DIPK1B, C1QB, FBLN2, AGR3, MCTP2, MAB21L3, H2BC9, ZNF384, HDAC6, CCL13, GADL1, DEPDC1B, ERN2, IFITM10, LYRM4, TSGA13, HSD17B2, H3C13, H2BC7, GIT1, ADARB2, KIAA1958, ZNF264, HSPBP1, ZCCHC2, INS, GSG1L, EPHA8, LMO3, HSD17B10, BHLHA15, TMTC1, POM121L2, ERH, GOLGA6L22, MS4A2, IGFBPL1, GALR1, ISX, WFDC2, ANKRD2, PDZK1IP1, TENM3, SKA1, ATXN1, TARM1, OPN4, H4C9, C14orf132, SKOR2, RPS6KA5, S1PR3, CTSS, SELE, BAP1, ACTR10, CCDC40, TMIGD3, BPIFB2, PCSK9, KCNMB2, CD5, OTOP3, ALOX15, KAZALD1, GNG10, PARP9, GPR27, TNNT3, BPGM, PLOD3, OPHN1, MALRD1, A1CF, SPINK8, SAMD7, NLRP11, CNGB1, CARD10, KIFC1, RNASE3, TM9SF2, PGR, HMSD, RHCG, BAIAP2L2, SLCO2B1, TBX2, DHRS2, B4GALNT1, TCL1A, FOXN2, MYH14, CATSPERD, RETREG2, CYP4F2, OR7D2, GAD1, OLFM1, SAMD9L, FOXD4L4, MAL, RD3L, FUT9, OR51B5, CD40LG, DIO2, BNC2, MEF2D, GJB3, FCAR, RHBDL3, CAPN13, GLDN, AFF3, TRAF6, IRX4, CD300LG, ANLN, H2AC12, KL, FAM110B, FRMD1, DNASE1L3, PRSS55, GCG, GAL3ST3, FBXO7, ILDR2, ELF1, TMEM59L, DCD, IGSF21, CFAP221, C2CD4D, ITPRID1, JMJD7, PLAU, SLC2A3, IL10, OTOG, GRM4, SPACA7, OR2M4, PTCHD4, FLG2, POU2F3, KIR2DL4, PLEKHS1, SMIM10L2A, ANXA3, PDCD1LG2, PI16, TPST1, TOP2A, SEMA3B, HEMGN, NXNL2, PIMREG, BPIFA1, GUF1, NR1D2, BCL2L1, TMEM26, H4C4, CD44, CA6, KCNQ2, RGMA, NT5C3B, RAD54B, CDH5, MX1, GMNC, GOLGA5, UGT2B11, CCL8, PCDH15, IL17REL, SFN, PTPRK, RIBC2, FAXC, ACTN3, MYRFL, OCA2, TBC1D3L, CDH4, VEGFC, STXBP1, PPP2CA, CDCA3, PI15, ACSL4, HMCN2, RUFY4, RORC, PIWIL3, FXR2, GIT2, MYBPC3, TMEM200C, HESX1, CDCA5, PI3, TLL1, MTARC1, PXT1, CRISP3, GUCY2F, CRISPLD1, CIMIP7, LRIT2, SOHLH2, TRABD2A, ZNF207, LIPI, BCL11B, TEX15, JCAD, TENM2, SHF, TMIE, DLAT, INSC, TRIM71, PPP1R42, CHRNA1, SURF6, DNAJB12, STK4, LIFR, NTF3, SFRP1, RFPL4A, KCNS3, RASL10A, SUMO1, GABRG2, FGF23, LPIN2, TEAD4, NCAPG, NOS1, UNC5D, SPINK9, EXOC3L1, CCNA1, PALS1, KCNT2, FXYD1, ACOT13, RFX6, CD247, TPPP, SLC22A7, LINGO1, CCDC158, ZC3H11D, GSDME, TRIM55, INHBB, BPIFA2, TICRR, AKNAD1, LRAT, NCDN, IFI27, TUBB2A, INSYN1, GABRA4, MS4A4A, PAX1, RGS5, LYPD8, HEY2, COPE, RUMY2, NUPR1, RAPGEFL1, GBP3, IFIH1, SVOPL, ADGRF1, FCGBP, GABRA2, LMNA, FRMPD2, NELL2, PDZRN4, PLCD4, ZNF80, ST8SIA3, LTF, RCAN3, ZNF275, CHST1, LRRC71, NR2E1, GVQW3, ROPN1, NR1H4, ITGB1, PIK3C2G, PARP12, SNX31, GALNT18, ZDHHC19, NUP88, PRKCA, GNG12, AQP4, PPFIA2, NFRKB, USP18, SLIT3, ETV7, TMPRSS7, NEBL, ANKS6, BMX, UNG, SIGLEC14, SEMA6D, IL18R1, OSR1, GFI1, TIPE3, NOG, ARSL, CST7, CD79A, SACK1F, SIGLEC1, SLC7A14, RAP1GAP, UBB, FAM216B, NPAS4, HRH4, LYPD2, DOC2B, MEDAG, SLC45A3, TRHDE, GRIN2A, CTNNA2, BAG5, TIFAB, LY6G5C, SMIM8, OOEP, MYO15B, INPP5J, CHAC1, KCNK9, TANK, CXCL5, FEM1C, E2F8, KCNJ15, STMN3, IL5RA, SERPINA9, GADD45G, SNRNP40, IGBP1, TIMM10, KLK10, SLC6A7, NRCAM, PSMC4, CD70, NTNG2, LRRC17, PAMR1, ATP1B4, BSG, CD38, SCGB3A1, ABCB11, SCG5, TCP11, HABP2, BCAT1, CHRNB1, APOL6, HHIP, HMMR, SLC6A2, H2BC13, SPINK7, KCND1, SPINK4, PTPRQ, FBXO16, TFAP2A, OSBP2, AADACL3, NHERF1, EPHB2, GPR15, DSC1, FRG2C, GPT2, ALAS2, SERINC2, ELOVL4, GBP7, MS4A10, SOCS3, CA4, FRMPD4, ENTPD2, RCOR1, TBC1D3D, SMIM14, MNAT1, KRT8, CAMK2B, CBX1, ZDHHC11B, CD22, PLVAP, SOFU1, RETNLB, MAPK4, TENT5C, OR8D1, ADAMTSL4, APOBEC3A, SLC52A3, WSB1, DEPDC1, BCAR1, CD28, TRIM6, C5orf47, SLC6A17, SHISAL1, SLC6A18, H2BC8, GGH, POLQ, NCR3LG1, CSRNP3, LOC102723475, CCDC90B, MINDY4B, ASPG, DERL3, ZNF267, TAAR2, PKMYT1, KCNN3, RAB3IL1, PSG6, SH3GL3, AGBL4, MIF, MYCBPAP, HPCAL4, ARMC12, JUP, NANOG, CENPM, TXNL1, TRIM49B, SLC25A39, CLDN16, PAX7, CEACAM8, DNER, GLYCTK, MYH13, TUBG1, IGFL2, INSYN2A, CD5L, CPT1B, MZB1, SPINK5, C6, KLF14, BDKRB1, GFRA1, CHEK1, IFT56, SUN3, VWA7, TMEM138, SALL3, TRIB1, PRAMEF17, BUB1, ZAP70, TFDP1, SPEG, EFS, OTOR, SMIM21, USP26, SLC6A8, NIBAN1, ARHGEF15, ARHGAP28, OSM, FAM124A, TAS2R42, TMCO5A, TMT1B, GPR26, C3AR1, KIF20A, PPP4R3B, LIPK, OR6V1, LRRTM1, TSPAN19, PNPLA1, CHST8, CNGB3, FBXL16, DCTPP1, PRADC1, MYL4, CAST, IPO4, GATA4, EPHA3, CASQ2, PTH2R, SRSF10, EPSTI1, FETUB, EDNRB, PID1, MLXIPL, ENPP7, SRCIN1, CAPN7, PNN, SHISA4, RASD2, TMPRSS2, STS, DHRS9, SPATC1, SNRNP70, FOXD4L1, RNF175, SLC17A7, GBGT1, CRYM, ATP12A, ID3, GJA4, PSMD10, MLNR, CDHR4, PTGDS, PADI6, GOLGA8K, TRIM25, FBN3, IRAK3, RNF150, SLC22A3, ESPL1, UGT2A3, ADAMTS2, SDF2L1, LYNX1, FRRS1L, BAG1, CPE, DDX60, SLC28A3, H2BC5, GPR157, GAA, GALM, SCN2B, STX5, LRRC37A3, RTL1, HSD3B2, CTTNBP2NL, THBS2, KCNE1, S100P, UBQLNL, SLIRP, G6PD, ADAMTS12, COL1A2, G0S2, VPREB3, EEF1A2, CEACAM20, GHSR, IL12B, MAP2K1, BCL2A1, MCEMP1, ANKRD34B, MUC5AC, ZBP1, SEMA5B, KRT80, IRF7, UGT2B28, MST1R, ABHD2, TMEM158, ZNF785, HMGCLL1, ACTRT1, PI4KB, SLC12A8, RPS4Y2, THRB, PRELP, RESP18, NWD1, VWA3B, ADAMTS18, C8orf74, RIGI, GABRQ, LRRC15, SLC9C2, N4BP3, KCNE5, JPH4, ARMH4, HPD, PTPRU, KCTD16, GPATCH2, SLC6A1, PCLAF, CKMT1B, P2RY14, ORAI2, CFAP299, TIMM17A, SLC5A12, HSPA9, NOX3, CADPS, RNF122, PKHD1, EPS8L3, SPAG6, CHRNA4, SNAP91, XAF1, MT1E, ADCYAP1R1, DENND2A, CTNNB1, PCSK2, AKR1C4, CYP4A22, STXBP5L, RETN, SORBS3, SLC37A3, FTSJ3, MECOM, TMEM37, TFRC, WFDC12, ATP13A5, ZNF197, RBP4, C1orf226, SLC26A1, ANO5, MRPS5, TDRD1, DLST, MAGI1, MPG, L3MBTL2, OR8B8, F11, CDH18, AOC3, SHCBP1, TXNDC5, SLC38A3, WNT5A, PLEC, SLCO1A2, IFI35, SLC35F1, GARIN3, NPNT, LHFPL6, BIRC5, PEX6, CTF1, ATP5F1D, KCNK3, CNGA3, ADGRG4, LIF, CERS3, NT5DC4, POU6F2, NPW, NEFM, CACNG4, TTLL6, WRNIP1, RALB, TNFAIP6, SPCS1, KRT13, CAV1, KIRREL3, BTBD16, KCNMA1, HMGB3, RBM3, EMP2, MT2A, WNT11, PSG9, CAV2, STMND1, CXCL12, NCMAP, LYPD6, C17orf75, SOWAHC, FGF2, AOC1, BEND7, EBF3, PIR, DGKB, ADGRL2, RHOJ, PJA2, H3C2, PAQR9, PLA2G4F, TLN1, FAM209B, ZNF790, KRT79, UNC13C, AATF, GRIK1, SLC16A10, SLC9A4, ASL, HDC, PLK1, CABP4, LGI1, FUT3, SCN5A, OR52K1, ABCA12, ACOT4, MMP8, BNIP5, IL18RAP, HERC5, NKAIN4, PYCR1, CFHR5, FGF12, C22orf31, DCLK1, WFIKKN2, SPAG4, SORBS2, CIDEB, THSD4, CCDC194, CDC6, PCK2, CDKN1C, PANX2, S100B, HSPB7, BTG1, GPR137C, ANKRD62, SRGN, ITIH5, RSAD2, SLC36A2, POTEC, ETV5, HIF3A, SPHKAP, TIGD4, LGSN, GTF3C1, ADAP1, KIAA0319, MARCHF8, RPLP0, PADI4, MYT1, OR5AU1, UBE2C, ACRV1, TMEM17, CCDC181, SORCS2, GPR45, ST14, KIR2DL3, SLC52A2, CLC, OGDHL, PTX3, GCKR, TWNK, ABHD16B, CAMK4, WNT2, PRR15, MGAM2, RSPO1, H3C3, HLA-DQA1, SMYD1, RALGAPB, PRDM9, CSNK1A1L, CENPW, ASAH1, SERPING1, UBE2O, TTBK1, CHEK2, CFAP97D2, BICDL2, CDH8, CCDC169, EIF1AY
Column: mmc7.xlsx-DEGsModerate_X_Y_X_Z_Y_Z-Symbol
Caption: Multimedia component 7

Genes (1688): ARHGEF15, GNG8, SPAG4, ST8SIA3, UPF3B, ELFN2, TMEM37, TRPM5, EIF1AY, CHAC1, RAD54L, SPATA31D1, LOC102723475, MCEMP1, IFI35, POTEI, RGMA, CACNA1A, ERICH5, AQP10, OGFOD1, F11R, F13A1, TBC1D3D, GPC6, BPI, HMSD, DEPDC1B, CTRC, CCDC169, ADIPOR1, PSTPIP2, SHISA4, SMYD1, BPIFA1, SDR9C7, SFRP1, CCL8, H3C12, CEACAM20, FOXG1, SLC39A12, TLN1, FAT1, OR2AJ1, RALGAPB, EPHA8, ENPP3, ATCAY, RSAD2, HEY2, CD79A, CD22, ASPRV1, COL9A3, NR1H2, HSP90B1, SCN2B, SLC14A2, BCO1, PCDH15, H2AC12, FCRL4, BNIP5, CLEC18C, SDC2, PLA2G2C, CFAP221, HOXC10, OR2B2, ZSCAN5C, GABRA6, SMARCD3, H3C2, KIAA0753, IFIH1, NPW, GPR101, GKN1, RIMS4, ACOD1, CYP1A1, CCL25, GVQW3, ARHGAP28, SLC28A1, DLX6, RAB3IL1, SPATA46, PLCD4, TMEM17, STAC3, ERN2, GJB5, AQP2, BNIP3L, SH3PXD2B, KIRREL3, LIMD1, SEMA6D, PLD5, STMN3, CTSG, KCNK3, PRAMEF17, THBS2, CDHR4, PIWIL3, VSTM2A, CTNNA2, LMNTD1, CKAP2L, IGFN1, LYPD5, B4GALT7, LYRM4, SMIM8, H2AC14, PAXIP1, KAZN, TSPAN5, TMEM204, TRIM6, NWD1, HDAC2, SLC25A31, EVA1A, CFAP107, OLFM1, YOD1, SUMO1, CABP4, TMTC1, IGFBPL1, TBX2, HK3, CPS1, OR5AU1, CCBE1, CDCA3, UNC5A, PLA2G2F, ITIH4, NNMT, HS6ST3, ZNF790, CAST, CSNK1A1L, MEGF10, CASS4, FOXD4L4, TMEM51, KCNS3, SLC25A48, XKR9, S100A3, LRFN5, PNPLA1, IL23R, ASL, SMAD9, KRT79, NFKBIE, KCNT2, SIGLEC14, ENTPD1, SDF2L1, SLC16A10, ZC3H11D, KCNMB2, RSPO1, CTNNB1, LTF, LGI1, IQGAP3, ZNF782, CLSTN2, ELF1, LINGO1, CYP1A2, KCNU1, ZSCAN23, DBT, DCD, USP18, EBF3, AADAT, SAMD9L, AADACL4, VN1R1, SLIT2, ABHD16B, RNGTT, MCTP2, TPPP, PDE2A, STAT1, SLC7A14, PRSS33, YARS2, FGD1, FXYD1, HDAC6, MRGPRX2, CD38, RIPOR1, XAF1, CD36, NAA30, LHFPL6, PRAMEF14, FAM124A, SLC6A8, CEACAM6, AGRN, CDC6, CAMK4, SLC37A3, FUT3, DNASE2B, LYNX1, COPE, C3AR1, MAFA, DHRS2, MARCO, GAS2L2, CD5L, ADGRF1, ZNF785, FAM110B, ANXA8, DCLK1, MTARC1, ANKRD45, GPRC6A, TRIM22, RTL4, KL, EIF4ENIF1, TMEM138, OPN4, MAB21L3, GABRR3, OR1J2, ACTRT1, NMS, SLC5A12, WFDC5, FGFR2, ELF3, LGI3, PLA2G2A, SATL1, PPP1R1C, SPINK5, HPD, C2orf80, OR9Q1, ZNF275, RCOR2, PPP1R1A, TAAR2, CNR1, SHCBP1, PTPRQ, TENM2, SHISAL1, GRTP1, SLC38A3, TEAD4, CHRM2, GRIK1, GGH, DVL2, GALR1, ZNF37A, SLCO1A2, GALNTL6, TRABD2A, FAM209B, NT5C2, H2AC11, CLEC18A, GSDME, CFAP74, C1orf226, SPNS3, TMCO5A, CD40LG, PDE6H, C17orf75, CRISP3, ACSL5, TMIGD3, DENND2A, SLC6A5, SYVN1, CA6, CDH8, CAV2, LYPD8, SIGLEC5, CDH5, GNG12, CUL1, CNGB3, MYH14, GPR45, PLVAP, ABCC11, PARP12, BPNT2, IQCF2, PPP3R1, TP53TG5, EXOC3L2, AQP8, THSD4, SELE, CBS, ELMOD1, MMP8, PPP4R3B, TSGA13, NWD2, GAD1, CPNE4, ZNF207, IL17RD, PYCR1, TCF7, ZNF80, SLC29A1, SLC36A3, CACNG6, ETV7, H2BC21, GLDN, TFAP2A, HSD3B2, TFDP1, S1PR3, C5orf47, CCL13, KLF14, SUN1, TMEM158, NUP88, KLF17, ATP2A3, C4orf54, BCL2A1, NCMAP, DOK4, FXR2, PCLO, SULT1E1, GNG10, FBXL12, H4C8, IFI6, BMAL2, UGT2A1, CACNG8, ONECUT3, ITIH5, OR4F17, SLAMF9, TRIM55, ENPP7, SCN1B, PWWP3B, ESRRB, RNF175, BAIAP2L2, VAX1, TOP1, BMX, CD5, RUFY4, TINAGL1, SLITRK2, SPATA31G1, FBXL16, PXT1, OTOGL, H3C13, RAB24, SCN1A, IL18RAP, RNF122, MAGEE2, CTF1, KCNN3, TTBK1, SPSB4, ADGRA1, CGN, P2RY14, CTTNBP2NL, PAX7, SDK2, TSKU, FRMD7, CCR6, G6PC1, IL5RA, MPPED1, FGF9, NTSR1, AATF, COL19A1, CLC, AGR3, NPAS4, MAS1, SCGB2A2, CAPSL, GIT1, KCNE5, TTC23L, BCL11B, CHEK1, CENPW, ADIPOQ, GJA4, IGFL2, WFDC12, GBP3, SEMA3A, CATSPERD, CD276, EPHA3, RHOT1, OR11G2, TIMM17A, PTCHD4, ZFP28, ZMYM4, AOC1, ASS1, GMNC, ITGBL1, OR10K1, DISP3, SYCE3, PLEC, PARP9, SPOCK2, FBXO43, LRTM1, DMRTA1, PI4K2B, OOEP, TMEM225, BUB1, TENM3, KCNH2, KCNE1, RAPGEFL1, TNS1, FABP1, CNGB1, ACTN3, TBKBP1, ATP5F1D, SPDYC, IRAK3, TPST1, RCAN3, ZMAT5, PATE2, TMEM26, PTPN3, PIK3C2G, MS4A2, LIF, WNT5A, GRM4, PID1, RFX6, TRHDE, UGT2B11, TUBA3C, SLC19A3, SCN5A, SNRNP40, AQP1, STXBP1, ARL4A, SOX9, GSG1L, CRYBB1, RIOK3, RAB18, TWNK, RUMY3, FSTL1, STK35, OR8D1, MEIOSIN, WSCD1, DNASE1L3, KMT2E, C1QL4, IL36RN, CYP2C19, ANKRD33, FLG, EPHB2, EPSTI1, CCNG1, SCGB3A1, DHRS9, RASSF9, POU6F2, PLD4, DMKN, CADPS, TXNL1, ZCCHC12, G6PD, CXCL5, RPS6KA5, CD28, HASPIN, ANO5, SEPTIN14, TEX15, KSR2, GALM, CCDC90B, SLC35B3, MECOM, TUBB2A, CHST1, TMPRSS2, ZNF267, MT1E, LCNL1, FRMPD4, IL22RA1, CDCA5, MLXIPL, ADCYAP1R1, NFATC2, LRRC74B, UNC5D, PSAP, GPIHBP1, ENTPD2, CPLX4, ERCC2, EEIG1, SNX31, PCP4L1, DLST, CPT1B, ADAP1, HAPLN1, LMO3, STX5, TTLL6, ITGB1, ZDHHC19, RUMY2, UNC93A, TAF12, EMC9, TXNDC8, TMEM59L, OTOP2, S100P, SLC6A7, CAPN8, DCTPP1, ATP12A, TICRR, PTGDR2, EDNRA, XDH, WRAP53, RAD54B, GIT2, TMIE, TCF24, PRMT8, GCKR, CHSY3, GALNT17, OR52H1, TMT1B, STS, TTC9, SOWAHC, TRABD2B, H4C9, UNC13C, KCNG4, ALOX5AP, SLC6A1, FOXD4L1, KLK10, OR7D4, GPT2, SORBS3, HECW2, COL23A1, MRPS14, BMPER, CIMIP7, DGKI, FRRS1L, GDA, SIM1, OR2AG2, FNDC4, COL21A1, OR7D2, IRF4, FGF8, CLEC4G, KCNK17, ACTR10, CYSLTR2, PRAMEF20, ALOX15, TCF15, FTSJ3, KCNS2, GOLGA8K, ESRRG, SPANXN5, DNAAF11, B4GALNT1, ZNF394, GRIA3, PSMA4, NOS1, RHOJ, PNN, KRT6A, MPG, PRDM14, BMP7, FEM1C, TIFAB, ZNF197, POTEC, NTF3, SYNDIG1, GARIN2, MIF, NTNG2, ADGB, XIRP1, DYNLT5, SPINK2, ISX, SMIM14, ADAM30, H6PD, RCOR1, CCDC177, PCDHB12, SLC12A8, RORB, PTH2R, PDZRN4, ULBP1, ITPRID1, GPR27, TRIM25, CKMT1B, MEF2D, TMEM200C, TBX20, TIMM10, SNRNP70, CCDC8, PURG, HSD17B2, SERPINE3, NT5E, CHEK2, NPNT, TCEANC, TMPRSS11B, RTP4, OR10Z1, PI15, IFITM3, ACCSL, MYT1, TAMALIN, HRH4, SYT10, ERBB2, RNASE4, PRSS48, CC2D2A, RIOX1, NME1-NME2, MSI1, CDH11, H2BC7, FOXI3, IGBP1, NT5C3A, PTH, FBN3, FBLIM1, KRT2, SHF, SLC45A3, CENPM, OR2W3, BRD1, GTF3C1, CRH, MFHAS1, QSOX1, PAH, KRT13, OR51B5, BCL2L1, KLHL40, FRMD1, TBC1D26, BAP1, SRGN, SCNN1G, H4C4, LHX8, KCTD14, PJA2, PLAC1, PCNA, AADAC, GJD2, PBOV1, TULP1, KIF18B, SRSF10, OR52A1, KCNV1, CFAP97D2, C10orf62, KRT26, C9orf50, GBP7, FBXO7, FRG2C, APOBEC3G, ANXA6, OGA, TMPRSS7, NKX6-1, SPCS1, LYPD6, EPS8, SLC4A1, SCGB1A1, C22orf31, SNAP91, C2CD4D, CHST8, TENT5C, ASAH1, CFAP61, HIF3A, HSPBP1, CACNG3, KCTD16, PPP1R42, USP26, LRRC31, SWT1, AADACL3, MAPT, CD70, NUPR1, SIK1, CCDC80, TOP2B, KIAA1958, TMEM18, POU2F3, HHIP, MNAT1, RERG, STX3, IL17REL, DCC, GUCY2C, ADGRG4, TMC7, CDCA2, RESP18, NACAD, SMG1, HMCN2, SLC6A9, SPATC1, RNASEL, STXBP5L, ST14, PAX1, SLC25A39, OR7A10, KCNIP3, TIGD4, GAB4, CER1, MYO15B, GUCY2F, EPB41, IFT56, TRIM60, BDKRB1, LRIT2, BTBD16, PRKCA, MMP20, SAMD7, B3GALT5, SLC22A11, TACSTD2, CDH7, COL6A1, SURF6, LHFPL1, MC2R, ACOXL, MZB1, DNAJB12, OTC, KCNG1, ADGRL4, CLEC4D, TRPM3, CXCL12, CHRNA1, YBX3, SH2D5, BSND, CHIA, MYBPC3, HSPB8, CBLN2, UNC80, RASD2, SPINK8, MROH2A, CRISPLD1, TIPE3, DIPK1B, DCDC2C, PTX3, LOC400499, BNC2, IL1RAPL2, H2BC18, GYPA, TDRD5, SBK3, CENPA, ANXA3, MMP19, UGT2B28, SLC2A3, DMD, DDIT3, MEDAG, DEFB119, RGS22, SERPINA11, HCN4, MS4A1, NCAPG, XYLT1, MRO, BICDL2, CCDC194, GNAT3, VRK1, GJA1, G0S2, OR2V2, NT5DC4, C1orf185, INS, OTOF, SLC36A2, PANX2, LYPD2, NRG1, CLDN16, OSM, ARSL, KIAA0319, GPR12, PVALB, PROK2, FGF13, NEDD4, SLC17A7, GUF1, IRX4, OTOG, OR8B8, POU2AF2, EPS8L3, NKAP, MAL, APOBEC3H, CSRNP3, GDF3, ZSCAN5B, OR8B3, PTPRH, GABRG2, ABCC8, PTPN5, RPE65, TANK, CYP4F2, ASB18, APOB, HOXA5, ANO1, NCF2, EFCAB3, ALX1, PASD1, ROPN1, PRELP, EPHA7, DDX60, IL12B, IRX6, PIF1, PSMC4, MRGPRX1, FAXDC2, RNF135, N4BP3, VEGFC, CST7, PPP1R36, LPIN2, PSG9, SEMA3B, IFITM5, FAM227A, MYL4, SPAG6, CPLX1, GPR26, HBG2, SCG2, FAM47E, POM121L2, THY1, IL19, C4BPA, LRRC71, PNMA5, HSPA9, COL1A1, LIPM, ACRV1, INHBB, DNAJC5G, H2BC8, ASPG, MDFI, SRP72, INSYN1, COBL, RALB, GFRA1, UNG, ANLN, TH, AP3B2, SLCO2A1, DIRAS2, CCNP, CADM2, RHEX, SLC6A2, ABCA13, TNFRSF11B, SOCS3, OR2M3, SRARP, IYD, GLYCTK, TRIM71, TOP2A, GOLGA5, GCG, CCND3, LTBP3, SLC22A3, OR5H14, IL10, NTMT2, ZNF384, PSMD10, SLC52A2, NFRKB, CMTM5, BAG5, WFDC2, OR10AG1, ZCCHC2, KLHL34, ACOT13, SEMA5B, CDKL5, TCF21, LRRTM1, ATP1B4, SLC22A7, SERPING1, BSG, CLDN18, PKHD1, PTGDS, HSD17B10, RIBC2, TKTL2, LHX6, EPHA10, DYDC1, EVX2, CMA1, PNLIPRP2, CAPN5, SERINC2, H2BC13, UBE2U, SUN3, TRAF6, BCAR1, CYP4A22, PTPN12, PI4KB, MT1G, DIAPH1, KRT8, PDCD1LG2, BTG1, C10orf90, JUP, TNFAIP6, NR1H4, NEBL, PLIN4, ANXA8L1, INPP5J, RGS5, LUZP2, RTL1, E2F8, OTOR, HRH3, UBQLNL, ASPHD2, MINDY4B, SORBS2, HDC, NMUR2, CFHR5, RNF182, CD300LG, SMC4, CARD10, PCARE, GAL3ST3, CERS3, RIGI, TCP11, CXCL10, UBE2C, ADAMTS20, SCN2A, HTR3B, SEMA3F, S100B, INSC, NXPH4, MST1R, FBLN2, CIMAP1B, CD8B, CCDC40, SPINK9, MSX1, HMGCLL1, STRADB, CNGA4, GUCY2D, IFIT3, CCDC181, CARTPT, SLIT3, OR52E6, PAQR9, IL1R2, TSPAN11, TPD52L3, NPY1R, PLSCR1, JPH4, SMIM10L2A, ZBP1, OR1A1, XKR3, ENPP6, BEND7, OLFM2, CHRDL2, OR51T1, NXNL2, SLIRP, BCL10, GADD45G, GPR137C, CCT3, AEBP1, SPATA17, PNLIPRP1, DEPDC1, MXRA5, PIR, VWA3B, CEACAM8, GCK, FZD10, ZDHHC22, H2BC9, MS4A4A, SMIM38, RNASE3, HABP2, TESC, RAP1GAP, INHBE, PRR15, PPP2CA, LIPC, FETUB, PLA2G4D, CASQ2, FGF12, PTPRU, MATCAP1, JADE2, OR52B4, SSRP1, CATSPER4, HERC5, SOX1, CNGA3, OR8A1, TAAR8, MRPL2, H2BC14, BPGM, AMIGO1, UBB, SLC9C2, TRIM49B, OR11H6, FGF2, PCSK2, TGFB1, EXOC3L1, EPHA6, TMEM98, BHLHA15, NRCAM, C3orf22, PI3, OR52K2, VPS37D, HPCAL4, GC, NR1D2, CNGA2, CPVL, NOX3, COX6B1, HSD3B1, C14orf132, HOXA10, ADGRL2, USP9Y, GABRA4, MUC7, LRRN3, SMPD3, STC1, ZDHHC11B, POLE4, ERH, OSBP2, SMAD7, CDH12, SLC16A9, ATXN1, GBP6, FAM135B, ANKRD30A, COL4A5, RETNLB, TCL1A, GLCCI1, TUBG1, FOSL1, NLRP11, ADAM33, CCDC158, AKAP12, ACOX2, SLCO2B1, FAM163B, MDH1B, SLC9A2, SOHLH2, SLC9A4, KRT6C, ZNF662, NANOG, EMP2, PCLAF, AOC3, RBP4, CD37, HMGB3, IGFBP7, B2M, CACNG2, PLA2G4F, EDAR, SLC52A3, CHST13, PCK2, PRSS12, TP53BP1, HEMGN, SPINK13, PAGE2B, ADAMTS18, MALRD1, FREM2, GPR157, BIRC5, AGBL4, LMNA, THRB, FAM133A, ADAM29, ANKRD62, DSC1, ZNF264, FBXO39, GJB3, CTSS, RAB2B, CD101, CCRL2, DERA, RIIAD1, NDUFB8, SCUBE2, EXO1, RBPMS, C6, SMIM10, GALNT14, ABHD2, STMN1, ADAMTS15, MEPE, GYG1, GATA1, GPR141, WFIKKN2, NIBAN3, RPS4Y2, HMGB2, NGF, DIO2, SMIM21, CALN1, CD247, RETN, ZNF703, ALAS2, CACNA1E, AKR1C4, GPR158, SYT14, UNC13A, PCDH10, LDLRAD1, HTR3C, MLNR, OR8D4, DGKB, LNX1, HTR1D, LRRC17, RD3L, COXFA4, ABCG4, CAMK2B, CERS1, KRT83, MX1, TCF23, NCR3LG1, PON1, FCER2, PRKAG3, ARK2N, RNF150, CAV1, POLQ, DNER, OTOP3, CIDEB, KRT80, HERC6, TSPAN19, EEF1A2, NIBAN1, TFAP2D, INHBC, AGPAT5, RPL13, PIP5K1B, RPLP0, SND1, WNT11, CD44, TJP2, SEC16B, NR1I3, MBP, ARX, SP4, SVOPL, HS3ST4, CILP, UBC, ARMCX4, CFAP57, GJA9, FMOD, FAM221B, KHDC3L, SCRN2, GFI1, CFAP144, DAW1, RASA4B, AMHR2, RASL10A, HMMR, TNNT2, NOG, RNF148, IL18R1, FLG2, LIFR, ILDR2, DYTN, ZFP42, H2BC5, FAM216B, ESPL1, DZIP1L, CA4, FNDC1, PGR, SERPINB3, ROPN1L, STK4, MAP2K1, TEKT1, OR2A25, PLEKHA1, FAM9B, CHRNB1, S100A12, RHBDL3, CLEC6A, KLK12, OR52K1, SACK1C, OR2AG1, CRYM, RHCG, PAMR1, FCGR2A, LRRC15, SPINK7, ERBB4, TLL1, TREM1, STK32A, CDC73, ROS1, EFS, AIM2, CCDC63, H3C3, PSG7, HDAC1, F11, C10orf120, PRRX2, PPP1R13L, NT5DC2, ALOX15B, DUOX1, ZNF800, GFRAL, ZAP70, ACSL4, MS4A10, PAX4, TDRD1, OR4M1, SLC7A13, MAP2K6, ARMC12, FLT4, JMJD7, SIGLEC1, IGLON5, COLEC10, RAB23, BPIFA2, RETREG2, H2BC3, TRIM44, FSTL5, OR4C5, ELOVL3, FOLH1, WNT2, KCNJ15, COL1A2, CCNA1, RNASE2, LHX5, GABRQ, IDO1, YAP1, FOXN2, MCTS1, ETV5, H2AC16, SERTAD4, AK4, LRAT, NHERF1, LGSN, L3MBTL2, PKMYT1, SLC6A17, GPATCH2, H2AC13, GBGT1, VPREB3, GLP2R, TRIB1, NXPH1, GABRA2, MCM10, OPHN1, TEKT3, TEX13C, DDR2, FOXR2, FGF23, BAG1, FZD9, CHRNA4, SLC26A1, SPINK4, SIRPD, GADL1, NR2E1, AFF3, HS6ST2, JCAD, PDLIM2, A1CF, RFPL4A, PLK1, OR4D5, NELL2, ROR1, STMN4, PLP1, KLK3, PSD2, TFRC, IFIT2, HSPB7, PPFIA2, PRAMEF15, NEFM, UBE2O, SSX7, MRPS5, KCNK9, EDNRB, SLC6A18, UROC1, ANKS6, KBTBD12, GALNT18, PTK2B, SOS1, SH3GL3, KCNMA1, ANKRD34B, OR2M4, SGCG, APOL6, STMND1, INSYN2A, OLAH, PLAU, FRMPD2, LIPK, SACK1F, SELENOF, TIGD3, TMEM74, FLT3, KAZALD1, FAXC, PITX2, BPIFB2, PIMREG, AKNAD1, SIGLECL1, ELOVL4, TXNDC5, PPP1R14C, GHSR, OSR1, SEL1L2, RACK1, NMT1, SERPINA9, PALS1, ATP13A5, SORCS2, GARIN3, NEUROD6, COL4A2, HS3ST3A1, ADGRG7, SPEG, SEC14L3, RBM3, C1QB, ZBBX, HTRA3, NT5C3B, OR52B6, TMEM86B, SLC35F1, GRIN2A, SFN, SLC28A3, RAB17, SMTNL1, TCEAL9, DLAT, IGSF21, IVL, IL37, CD177, PLOD3, WRNIP1, MYH9, CNTN3, CNOT4, PSG6, NPHS1, PDZK1IP1, CACNG4, GAA, NEURL3, TNFRSF17, MYRFL, RRM2B, GPR15, ABCA12, PLPP3, MSH2, OGDHL, PRADC1, CAPN7, KIF20A, ACOT4, TACC2, OR4K17, AGXT, TM9SF2, HESX1, LIPI, PKD2L1, CCNK, STX2, MYLK3, SI, ISLR2, NCDN, RORC, PRDM9, CPE, MROH9, PI16, ANKRD2, ORAI2, SOD1, CCR8, COL6A5, P2RX3, CAPN13, ANKRD34C, GPRC5C, ARMH4, ZBTB11, CBX1, MYCBPAP, ADARB2, ALS2CL, SERTM2, BARX2, CDH18, OR11H12, OR7A5, KCNA1, KCND1, FUT9, OR52M1, WSB1, CCND1, NEURL4, LOC102723996, MT2A, BCAT1, PCSK9, CFAP299, ADAMTSL4, PLEKHS1, CD248, NKAIN4, MYH13, PHGDH, OR52N1, AQP4, PLA2G5, SH3BP4, CEP290, SPHKAP, FOXA1, PLA2G12B, OR4B1, SMOC1, CTTNBP2, PEX6, SKOR2, FBXO16
Column: mmc7.xlsx-DEGsLow_X_Y_Z-Ensembl_ID
Caption: Multimedia component 7

Paper: PMC9162937 (part 5 of 6)
